Source: Rummagene, which extracts columns of genes from supplementary tables. Genes are given as human symbols even where the study used another organism, and not in the table's order.

Genes (2022): KCNE1 CHAC1 PTPRN2 STAU2 ORM1 ZFPM2 AK4 ZNF232 HMX3 IGSF10 HOMER3 FZD8 LEAP2 CLEC7A SOX18 CACNA1A PLXNB2 PEA15 CYP2E1 RASA3 AKR1C3 CTSZ FRY ZFY CCL28 C20orf96 DLGAP4 ABRAXAS1 ARHGAP12 PYGM STEAP3 NTNG2 ESPN IRF8 SLITRK4 ULBP2 MTERF2 PRXL2B CTPS2 TEF NIPAL2 KIF16B MS4A14 SCAND3 SELPLG EIF4E3 ARSD NEB GPR35 NFAM1 NOTCH3 TMEM117 MIMS2 IGIP GGT5 OGFRL1 SPATS2L CTSF RIPK3 GAL ENG CCDC163 CD1D RAB6B CD86 DTNA PTCRA GSTP1 HIP1 CD79B FLNB FHIP2B RAB3GAP1 PER3 ZNF117 NECAB1 HSPA1A PRTN3 DLK1 PLPP1 ITGAX GRIN2D PTPRS HABP4 SOBP CPAMD8 GMFG ZNF541 NUMB LRG1 SQOR NME3 MCUB DCBLD1 TIGD2 RHOH TPST1 TYRO3 FAM53A ITGA5 ZNF493 CD300A ARHGAP42 FOXN3 PPP1R26 BMP8B CTTN MMAA NHERF2 PHF11 ZNF585B ARL4D PARP4 SNAI3 RNF157 REEP6 CYP1B1 KLF2 TEX15 GOLGA8M GJC1 TMEM169 IL13RA1 EPDR1 GPM6B CYP2R1 IGSF9B IL9R IL32 STOX2 TMEM158 SLC68A1 BIK CHPT1 CRIM1 ZNF624 CARS1 PHACTR3 CAMLG VSIG10 C9orf72 SHLD3 PRR5L AQP3 PNRC1 TNS3 ZNF613 ZFP36L1 SPTB IL2RG LRRC56 ST3GAL1 F5 DENND2D PKN3 NFKBIZ GATA2 ZYG11A CHST7 GPR84 TIFA CPNE5 BMAL1 CHST4 SLCO3A1 ZC3H12C SENP6 SLC41A1 CAMK1D OCSTAMP ZNF443 ZNF44 TMT1B NFIL3 YRDC ZHX3 COMMD3 ANGPT1 IVD OSGIN1 FAM135B CTNNA1 SLC30A5 CNKSR2 GSTZ1 PPP1R27 SLC6A8 PARP14 BOLA1 KLHL13 AP2A2 NCOA1 DUSP7 ZBTB4 HIPK3 GSR RBM43 YJEFN3 FOXO6 FICD ALKBH3 HELZ2 ZMYND12 KIAA1549 C1RL RNASE2 FNBP1L BSPRY FGFR4 PTPN14 IKZF2 MGAM ANPEP GPC3 ANXA2R ZNF71 JCAD CTIF MESP1 UBASH3B SLC25A4 THSD7A EIF5A2 PROSER1 PABPC1L APOBEC3G GALE CD69 DCLRE1C CLSTN3 COL18A1 FAIM FOSL2 CROT SLC66A2 IL31RA GJC2 DHRS3 AIG1 RHBDF1 VWA7 ZBTB8A PTH2R MPZL1 MYO6 CARMIL2 GOLGA3 PMEPA1 NIPSNAP3B FAM20C SLAIN1 TGFA SULT1A1 SH3YL1 PCBP3 PTK2 RET ABCA1 SCD5 NRG4 NCKIPSD CREBRF MPV17L SLC66A1 SLC2A5 RBFOX2 DZIP1 HSPG2 FOXO3B SLC35F1 NR2F2 CXCL8 PDZD7 ELOVL3 ANKRD55 TBC1D10C PHKA1 RBKS NECTIN2 RPP40 BCL9 ATF5 PROS1 MFGE8 LIMA1 CHRNB1 PRSS12 ELOVL6 TICAM1 XAF1 NR2F1 MED13L GLYCTK CLEC5A RANBP17 ZNF548 PRAME TBX3 HLX RXFP1 MMP14 ZNF594 TRIM7 MPP3 FSCN1 RAB32 IGF2BP2 RNASE3 CDR2L ECM1 GABBR1 SEMG1 MTREX PLEKHA4 PCSK6 VEGFB DLL1 DLX2 CAPRIN2 ABHD14A HK3 APOL4 NKX2-2 RTKN GCNT2 PDE7A THEMIS2 AP1S3 NT5DC2 HDC PRKAR2B SNTB2 ASPHD1 SYNPO TRIM5 PAPLN MARCO PCDHGA6 EPHB3 DDIT3 TBC1D16 PGM2L1 GFI1B MRTFB FBXO15 HOXA6 FNIP2 SOWAHD DDX3Y PNPLA4 PPP1R3G SPHK1 ETHE1 ANGEL1 BBC3 GNGT2 TRPM8 CD37 STARD9 CHRFAM7A DLG3 ADGRB1 MICALL2 EPS8 GCH1 AHNAK SHISAL2A TACC2 UAP1L1 ARHGAP18 S100A8 CALHM2 APP CSPG4 NAV3 PRG2 ZNF808 INAVA UBB HDGFL3 KLHL29 BMF MAGED1 PPP1R15A ZNF283 NFKBIE ZDHHC11 ANKS6 S100A10 MAGEB2 C19orf38 CERCAM TMEM64 KCNQ1 ROGDI MAPK11 ERBIN FLT3 SASH1 RTP4 ZNF569 ICAM5 POLK JUP ZNF562 PCDHGC3 SFMBT2 HIVEP2 CCNO IFITM1 CYFIP2 ZBTB7B LMO2 STARD8 WDR91 CIMAP1B CRACDL CCDC141 COL9A3 RADIL PROSER2 FEZ1 FZD1 ABHD17C WWC3 EPHX2 HOXA9 CILK1 NIBAN2 OSBP2 AGMAT ABTB2 UBXN2B TRIM9 CUZD1 PCED1A FHDC1 ZNF57 VAT1 PTGIR AHRR TPM4 DOK3 CARD9 PTX4 MLPH TBX20 LRRC25 CCR10 KCNA3 ALCAM KCNH2 CAPG HERPUD1 SLC25A33 BAG3 MYH15 KANK2 LACC1 SIX4 RTL8C ASAH2 C17orf100 OTUB2 THBD WNT6 DAAM1 OGDHL GOLGA8Q SERPINI1 EPX LST1 CFAP97D1 S1PR3 HUNK ATP9A CPQ KCNN4 TYMP PLAAT5 VENTX GNA11 NBPF6 WASHC5 LRTM2 HBP1 PARP8 TMEM67 ARSK MSH3 TBXAS1 DEPTOR BMP2 ITLN1 AKR1C2 MIER2 MICAL1 PLCB1 SIPA1L2 DMRT2 NPR3 TWIST1 MEIOB EFNA5 NR4A1 WDR49 SLC37A2 PECAM1 XAGE1A C5AR2 ZNF559 MROH6 FAT1 RBP5 INHBE ZNF234 C19orf81 CD109 WDR17 PARP12 SLAMF8 RETN SDC3 TOX2 SLC44A2 PSPH MRAS EIF1AY POLR1D JAG1 ZNF334 NMRK1 DNAJC1 ERMAP PPWD1 CILP2 ZNF37A PCDH9 DOCK9 SPACA9 RPS4Y1 ACSM4 CD59 CNTNAP1 ARPP21 LIMD2 CIROZ SELENOW HSPA12B ZNF850 PCDH12 SYT17 SMC1B ARHGEF17 RHBDL1 LTB HOXA10 RAB39A FUT8 MLLT3 GCSAML FOXO3 FCAR CFAP97 ATP2A1 PPARD KL RASA1 CPEB2 HAAO ULK2 GPR161 FGL2 GOLGA8O LILRB4 ATP8B3 LILRB1 MMP17 WNK2 GRIN2C NCF1 BIN2 CADM1 POMP HRH1 ADCY9 RNF32 KLRG2 ARSB CD36 IAH1 ZNF589 LSP1 EEF1AKMT3 GABRA4 ZNF575 FAM110B STRIP2 OSCAR TUBA1A TENT5C MGAM2 C16orf86 PARP3 FXR2 DPYD LMCD1 CPS1 ZNF831 ZCCHC7 IGSF1 SPAG6 POGLUT3 SLC45A4 KLHDC7B TK2 HIC1 NRGN MYH10 COLGALT2 COLQ SLC37A3 GCLM TLR7 CD2AP STC2 SMIM15 ZC3H12B IGF2BP1 CFAP92 TM6SF1 JMJD1C FMR1 ZNF721 CTC1 CBR1 TBC1D30 PAQR7 ZNF577 CYP51A1 ILDR2 TESPA1 LPAR1 ST14 B3GNT8 ZNF680 CSNK1G3 ZNF521 SGPP2 KREMEN1 MT1F SORL1 P2RX7 CD48 JUN CGREF1 GNG7 TMEM38A CNTN4 DBNDD1 ADAT3 SPIB DLG4 ZBTB47 IDS FST ST8SIA5 RETREG1 LNPEP FRMD4B MLLT10 TCEA3 DRC8 ADAM15 RALGPS2 MRPL55 JAG2 PBX3 MYBPH SETD9 ANXA1 GAREM1 EPHA1 DPY19L1 MSRB3 CDC40 PRKCA CD74 SPTBN2 USP2 PLAUR PSTPIP2 HHAT SLAMF1 SCNN1D PIK3R5 NEFH TNFSF9 IFT57 TMBIM1 CTSV SHOX2 JOSD2 CDC42BPG CIART CEP120 C1orf162 CLC CCDC159 FLNC TFEB RAB13 SC5D FBXO6 PTPN18 TNN DRAM1 PIEZO2 ADAMTSL4 HACD4 GOLGA6L7 LNP1 DAB2IP CPNE8 MALL GAMT NCALD C8orf88 PSD3 ALDH1L2 DIPK2A PAOX PLEKHG2 IL15RA FRAT1 KHDC1 TMEM263 CKAP4 JPH1 ARHGEF12 UACA THBS4 FGFBP3 CHRNA7 KLF11 FBRSL1 CCNG1 TLCD2 NCOR2 HCK DNAJC12 PARP15 CST3 GRAP RAD21 CCRL2 EOLA1 MEIS1 RUBCNL OPRL1 EVPL SLC27A3 ATP6V1D SIGLEC6 UBAP1L MAP7 ITGAL MGLL RNFT2 PAX5 SPRED1 RAP1GAP2 RAB3D CYB561 KITLG EPHB4 CD93 LIN7A ALDH1A3 KIAA1614 DHRS12 IL12RB1 RABGAP1L FLVCR2 CD96 MCTP2 GAREM2 ERBB2 SAPCD2 VCAN MLH3 SYNJ2BP EPB41L1 TNFRSF8 ONECUT2 TMEM63C FBXO21 PEX5L UROC1 MTCL1 PTGFRN N4BP2L1 ADPRM HRH4 UNC5B GAS2L3 SIL1 CLGN ADGRE1 SMIM10 SPOCK1 DUSP3 PCNX2 LCAT SREK1IP1 CTNNBIP1 BMP8A SEMA3A DUSP19 TNFRSF13C PIM1 ATP8A1 TRIM59 ANXA6 STING1 CTSO NLRP12 PFKFB4 ZNF544 ERRFI1 IL18 DNAJC5B LINGO1 SH2D4A CDR2 SDC1 SUCLG2 SDC4 ACSS1 IFT46 CBX6 TMEM221 RIOK2 EMID1 ABHD14B SYNGR3 DST PHYH AFF3 CD44 RUSC2 ZNF627 S1PR5 ATP8B4 TARS1 TCTN1 FBN2 STPG1 SPAG1 ZDHHC8 FAM167A PIM3 MTMR11 TERT CCZ1 LRFN4 TMEM116 PLTP EML6 EHD2 B9D1 ST3GAL5 PDXP MORN4 TPM2 REEP3 DLL3 ATP2A3 FAM221A LRRC74A PHLDA1 ADGRE2 ZNF786 RGS18 PDLIM1 ZNF304 DNAAF9 ZNF530 PDE7B SLA2 NBDY PIP4P2 LASP1NB MT2A EGR1 SP9 EIF4G3 MS4A3 ZNF134 ABI3 LGALSL DIRAS1 CHPF COCH GPR153 PTPN13 NHLRC3 GIPR ATRN FYN PRRT4 ACOT1 PCBP4 PLXNA3 SLC67A1 LMBRD1 TMEM91 CDKN1A MREG SARDH FAM171A2 ZNF322 PODXL H1-10 HOXA7 CAMKV ZNF83 PSMB9 OPTN HVCN1 LOXHD1 TIPE3 QSOX2 NEFM TSKS RASGRP1 PHLDA3 FAM174B ESRP1 ATP6V0C ANKRD18B PCGF2 CAPN2 POU2F2 CCDC92 MLF1 PTPDC1 KAZN HACD1 TTN RNF144A PYROXD2 MCCC2 TLE1 ANKEF1 RTN4RL2 CBARP SATB1 LILRA2 SIRPB1 SH2B2 TTC28 NICOL1 ZSCAN12 WWC1 ELMO3 TP53I11 ASTN2 HMX2 SKIDA1 PIWIL4 SMAGP ABI1 PLD3 CA2 FANCF TAOK3 LAX1 CD300C ZNF503 SLC66A3 TSLP ST3GAL3 CYTH4 BTN2A2 SIGLEC14 NID2 HEBP2 TESC SLC46A3 ATP1B1 LUM TEAD4 KDM7A RRM2B LY86 VIPAS39 MVB12B NREP ZNF823 SIGLEC10 MPND CDK7 GALM PAN3 MAFK ABCA5 TRIM71 SLCO5A1 N4BP3 TPSAB1 ZFYVE28 NID1 YPEL3 TTLL3 DNMT3B ERAP1 ZNF704 FOXO1 SREBF1 RAET1E BAZ2B MYO15B ACACB CBY3 KLK1 C3orf80 CASS4 SLC4A11 TUBA4A PPFIBP1 TRHDE ZNF799 TRIO ZNF35 MAB21L3 TNS1 NKX2-4 ZNF555 TRAF3IP3 ACVRL1 ANKRD26 KLHL25 FZD2 SHANK1 ADTRP ZNF329 MPZ NMUR1 F2RL3 PRMT6 ZFP36 RINL ABLIM1 ADA IRS2 CHRD ULBP1 TMEM201 FGD2 MACC1 GOLGA8R KLF6 KLF9 CAST PTPRO TRIM72 IL1RN CLK4 ZNF510 DOP1A BMI1 TREML2 ZNF215 CHST14 TENT2 ATG12 PAX2 FCRL1 ORM2 LYST POU6F1 PPFIA4 KBTBD12 PKD2 GOLGA8H OXR1 PAG1 RMDN2 MYBL1 FZD3 PRDM1 HSD11B1 IL12RB2 PPP4R1 ADGRA3 HTATIP2 ASGR2 SNX9 TMEM185A JDP2 ZNF77 PHLPP2 SESN1 AXL JMY AZU1 YOD1 SHISA2 AMOTL1 NKX2-3 DOCK6 PALM POGLUT2 SLC7A11 H2BC9 HRH2 WDR35 ANO8 TMEM14A ECHDC2 CBS ACCS C1QTNF12 ZNF549 GRPEL2 BRME1 MT1E PRRG1 CD8A LY9 GATA3 PTER FLRT1 EFHC2 KCNG2 STARD13 CLU DCTN4 CCNB3 GSAP HLTF BEND6 DYRK3 PRDX2 ECI2 CEBPE VSIG4 ARAP2 PPP1R14C TAMALIN LGR4 CYBRD1 S1PR2 CEP70 CD300LB NCAM2 CCL3L1 MYOF UBE2W GPR176 EMILIN1 PLEKHH1 CDK8 STAP1 CLDN7 MT1G PGGHG YBX2 HLF STRA8 LHFPL2 PROCR ZNF678 TENT5A JAZF1 MGAT4A KCNG1 SMAD6 INTU ZNF461 SH3PXD2A MTX3 NUDT12 ME1 LETM2 S100P TTC7B CHST2 PEAR1 SEMA3G PEAK3 KRT8 RGS20 SERPINA1 MYCBPAP BFSP1 ZNF264 PABPC3 NPDC1 DYNLT5 LRIG1 PITX1 ALOX5AP ZSCAN23 JHY OBSCN CCR2 KREMEN2 ZNF385A PACSIN3 SCAMP5 NIPA1 GLCCI1 MANSC1 ENAH BEGAIN SRR CD79A CORO2A PLCH1 SERPINE2 USP44 AGT MSRB2 TRIM38 ADPRH MBNL2 TASL KIF26B ALDH1L1 CCDC122 RAB3IP CPM BIVM OXCT2 CDIN1 SLC2A6 TMEM185B NXT2 TMF1 UTY ZNF554 SHISA7 ETS1 SLC2A3 PPT2 CRACR2B AMZ1 PPM1H ZNF879 TMEM80 ZNF273 PLA2G4A ZNF229 DCBLD2 KDM5D HK1 BTBD10 DPYSL3 GLB1L2 COMMD10 MTUS1 NAPSA KIF17 UBE2B MPZL3 C2CD2 INPP5D WSB2 FAM124A MAP4K1 ASB2 SBF2 PTPRH KCNN2 ZNF197 TBC1D32 MRPS27 SH3BGRL2 MGAT3 ZNF100 TUSC1 ZNF354B BCL2A1 SLC16A5 LHX6 SPATC1L DUSP8 MPDU1 LTBP4 GOLGA8N GAS7 ATP10A SLC13A3 RBM47 TMEM231 CPNE2 SLC26A9 XRN2 CCNG2 ADAMTS18 KCNE3 SLC43A3 GPBP1 SMIM20 ARHGAP21 FSD2 LRFN3 ADRA2C ASPHD2 ARMCX6 GPR27 PRDM13 SIK1 MOB3B ALDH4A1 IL2RB AMN TMCO4 APOL6 ZNF469 ATP7B LDLRAP1 CDKN2A PRRG4 IRF2 PIGG TUBB6 LY75 RNLS PRSS57 LIPN CD163L1 FAM241A SNAI1 ABCA7 GPR150 SHANK3 TMEM198 DHRS2 RTL8A TRIM22 SHFL TEC TLR6 PPARG ZC3HAV1L CEACAM21 EHHADH MAP4K2 RIBC2 POU4F1 PLK2 CCDC9B LCK TRIM32 ERV3-1 PRICKLE1 RNF169 IRF5 ZBED3 TANC1 TMEM121B MPP2 DENND6B HES4 PLA2R1 ANKH SIGLEC12 NBPF15 LRRC27 TCF23 SRPK3 SKOR1 RANBP9 KCNK6 DEPP1 CDC42BPB CPPED1 MYC EVI2B OBSL1 PGAP4 GTSF1 CROCC ROS1 ITGB5 C4orf17 STK33 CCDC182 PINLYP ZNF286A ANO5 ANXA2 UPB1 TMSB4Y MILR1 NXPH4 CLCC1 RAB3IL1 ZDHHC21 FAM219A TRAPPC2B FBXO25 NTSR1 UBXN10 FCGBP HPGD SIGLEC16 SLC25A23 RASGRP4 RUMY3 ADAMTS17 IL17RE EPAS1 CISH MCMDC2 DNAJC15 RECK SMC6 RAB34 TMEM132B TBXA2R DACT3 SORT1 UNC13B ZNF703 NPIPB12 GLIS2 MAP3K1 RNF19A SEZ6L2 PPM1E SMIM3 TSPAN14 SYT3 SYNPO2 CDH4 RIMS3 SESN2 ARHGEF3 SCUBE1 CD180 ZNF382 SLC28A3 TNFAIP3 DNM1 TNFRSF12A CHFR RNF227 SLC7A1 XBP1 KIF20A ETV1 LRRC61 RHEX FZD6 GALC NRN1 PLEKHA6 ITGB2 TRAM2 PXN FEM1C S100A9 CCDC107 EDIL3 ASAH2B BAD ARB2A SOX4 C1orf21 ATP1A3 CEP85L CDK18 PTGR1 ZFP69 GIMAP2 ZBTB10 PLXDC2 BAIAP2L1 SOCS2 WDR90 LANCL3 PGPEP1 EMB TREX2 BASP1 WDR54 ZNF69 REEP1 CNOT6L PECR EGFL7 MS4A4A CA13 RHBDF2 SIGIRR SDC2 PEX39 MROH8 CR1 ADAM8 CWC27 ITGA2B YPEL2 RNF122 RAB37 SLC12A4 MTIF3 MACROD1 SLC12A7 E2F7 DHRS9 CSF3R SCRT2 SLITRK5 PHACTR2 CPEB3 CEMIP2 HLA-E PROK2 LBH LFNG ADORA2B FERMT1 GALNT10 GPSM1 NR1D2 MAML2 KIAA0513 ARL11 ENDOD1 TSKU EXO5 RASSF4 INPP1 DISP2 HOXA5 SPATA13 F3 ADGRL1 PLEKHH3 BNC2 UTF1 DLEU7 LRRC3 CES1 S100A4 DNAJC6 DECR1 IL6R ZFP57 ZSWIM4 CD72 PTPN3 SERPINB10 KDELR3 GGT7 OSBPL6 DOCK10 DPEP2 UBL3 CUX2 GRAMD2B TNF ADAMTS7 FPR2 ZNF614 HDHD3 SMCO4 PITPNM2 FIBCD1 APBA2 TCP11L2 ACVR1 PLXNC1 CAMK2D MCOLN2 PHLDB3 MEF2C NUTM2G DMPK TMEM71 BRD8 HMGCS1 MYO10 FBXO17 CAB39L SESN3 AKAP12 SMAD9 ZNF8 AKR1C1 IL33R GPCPD1 PLPPR2 PC ZNF536 NOD2 SERPINH1 SERPINI2 F8 CAMTA2 FSTL5 BMPR1A THNSL1 BPI BEND3 SNX2 TCN1 GDI2 TBC1D8 APBB2 LHX4 TSTD1 DYNC1I1 ZNF567 IL17RB HLA-A EMC10 IGLL1 PDGFA ADRB1 CPVL LMNA MS4A7 ACAP1 RFX2 PPM1M B3GNT7 LZTS1 MELTF TUBB4A PLEKHA1 RTKN2 ST6GALNAC4 P3H3 OXCT1 NINL GBGT1 KLHL23 MYCL TMEM45A PITPNM1 SPECC1 KLHL24 NUDT18 GOLGA7B MACROH2A1 HOXC12 KDM3B ADGRA2 SUOX KRT18 F8A1 LEPR NXN OFD1 SAT2 INHBC ARMCX3 TRPM4 SLC2A9 DMWD MSANTD3 NKD2 B3GALNT1 MBLAC2 FAAH RGCC EPN2 PTCH1 FOS LDHD CHI3L1 HERC5 SPINDOC TIFAB H2AC25 AKR7A3 RPP25 FAM13B PJA2 SOCS3 GTF2H2 PRDM8 IL18RAP IGSF8 PTP4A3 GDF15 CCL2 HS6ST1 BSN RHOU ZNF783 AKR1B1 ZNF436 SLC2A8 NUP62CL TP63 HOXA11 CLEC11A SNX25 GLIPR2 CSF2RA HSPB1 POMGNT2 GPAT3 LRP3 ARHGAP32 PCBD1 MTSS1 ADAMTS2 CCNJL COL27A1 ITPRIPL1 VPS35L ENPP2 STEAP1 ZBTB42 ZNF792 ZNF605 PDK2 HNMT TMOD2 SGK3 ZNF649 ZNF888 EEF1A2 MEFV CDK2AP1 NECTIN1 QNG1 RIN3 ADAMTS20 ADD2 ZNF765 NRBP2 CRYL1 EPB41L5 TP53 SEL1L3 ZNF350 ARAP3 RASGRF1 SMC4 OCLN STAMBPL1 MAP3K9 GNG4 AMER1 SLFNL1 NFATC4 IL3RA ATP2B1 IRAG2 ADAMTSL5 C17orf113 PHF19 SH3RF3 DIXDC1 CCR5 TMEM229B SP140 OPHN1 INPP5J RNASE6 STK32C CLMN GLIS3 KCNC3 FBP1 ZNF354A CRELD2 TMEM161B HDAC9 TIAM1 ZFYVE16 LPCAT1 HEG1 NHERF1 AK9 ZNF254 DUSP1 KIRREL2 BBS5 MAP3K21 SLC2A14 MS4A6A OAS3 TRIM23 NEK6 ASIC1 ADAMTS1 SERINC2 SLC29A4 TCHH ZMAT1 MZB1 GOLGA8K CRHR2 GPHN MYD88 ACAA2 ANXA4 GAB2 OAT ZFP90 VAT1L TNIK STXBP5 LAMC1 PAIP2B GNB3 PLCL2 CA8 FOXA1 MNDA SRD5A1 DDX60 FBXL17 NOG SNX24 HTR7 SPEG ZDHHC1 BTBD2 ARHGAP44 HOMER1 SVIP CNKSR3 ZEB1 SPRED3 KCNJ14 BACH2 C1QL3 GALNT14 MB21D2 SLC22A16 NR3C1 HOXA3 PAM PON2 GPR18 CTSH HBEGF BLVRA KYNU GLIPR1 ZNF488 MYRF CTTNBP2NL PLEKHA5 KIFC3 RNF185 TGFBR3 KLHL22 SH3TC2 TMEM9 LILRA1 TBC1D12 DQX1 NOMO3 HERC6 ESYT3 BCR CCDC28B N4BP2L2 EOGT EDA2R POLR3G TLX2 ZNF32 EFHC1 SLC27A1 NQO2 ANXA3 PRAG1 SPRY4 PAQR8 AP3B1 IL18R1 OTULINL SCIMP AGAP1 TNFRSF21 FAM151B ZIC2 MARCKSL1 FGD4 APBB1IP MMP25 CYBB CLCF1 GOLGA8T P4HTM RTL8B ZNF16 AK5 PDGFC PLXNA1 NOTUM KLHL35 NCAM1 HLA-B INSIG1 KCNAB1 MYB NCR3 FBXO32 PXYLP1 ZNF485 SLC9A7 SLITRK6 GATM IGSF3 NINJ2 SLC19A2 SLC22A5 CPNE7 CLEC12A FCN1 UBA7 CBX2 PNOC CDKN2C CCDC136 TINCR LAPTM4B DDIT4 LRATD2 ITGA7 PSEN1 PHLDB1 ACOT2 EVI2A MEGF10 AFDN PLD4 FAM43A MEI1 PRELID3A PHC1 IL1B KCTD1 PGM1 SERPINB8 FZD7 LACTB2 RCAN3 SLC38A2 HGSNAT HPSE ITM2A RUNX3 KCNMB3 SYCE2 NRCAM ATF3 DYSF TTC7A GAS6 ARTN ZNF768 TFPI FCGR1A SLC7A8 HOXA13 ELANE PWP2 ZNF107 MKRN3 AHDC1 ADM2 LENG9 CPNE3 DDX60L ADRB2 PIPOX MUC1 ORAI2 ST8SIA4 RPS23 PLEKHM3 HOXC11 TRIB2 TRIP10 XRCC4 ATPAF1 ABCA3 ZNF618 SUGCT SLPI SOCS6 IFI6 ZNF432 ASNS EBF3 CSRP3 CCNA1 GALNT8 HIPK2 SAMSN1 TRIM46 TRIM6 JUND ANKRD22 PICK1 COL4A2 PDE4B PTCD2 HLA-DOB SMIM14 ZNF391 PPFIBP2 RASSF8 CCND3 ZNF532 CTSW NLRP3
Column: 41420_2024_1940_MOESM2_ESM.xlsx-HL-60-EP300_KOvsNontarget-gene_name

Genes (334): DGAT2 SSBP3 CYRIA PTGER2 MICAL2 KLHL42 ZFPM1 ZBTB16 PRRT4 SUSD3 CALR ARAP3 INKA1 PLXNB2 LGALS12 PPP1R27 TRIM6 PLB1 RTN4RL2 NUMBL P2RX7 ATF3 IGFBP4 CLEC1B ERG C3AR1 STING1 FDFT1 COLGALT2 C11orf21 RETN PTGS1 LPO SIGLEC12 ALS2 CD300LF JUP P3H3 TMT1A ZDHHC11B HDAC9 MVD LSS SPNS3 PRG2 SREBF1 MYC ITGA5 TLCD3A CD84 IL2RG MSRB3 TMEM71 MYO1G CARMIL2 SOWAHD EGFL7 ATP8B3 SMIM11 TFEC ANO7 SYTL1 CSF1R CCDC102A PDLIM7 PHF7 PDZD7 PELI3 HERPUD1 CASS4 NRCAM PEAR1 PPP1R13B YPEL2 MGAT3 SPON2 CLEC11A IL9R ACSM3 STAT5A CDH24 EMP3 COL4A2 CLEC12A BTG1 BLVRB IGLL1 JAG1 CCNA1 TCIRG1 TNFAIP3 TRAF3IP3 NFAM1 SLCO4C1 IFITM1 MMP9 CA8 LPAR4 IRX3 NKD2 GDF11 CLMB RFX8 S100A4 TSPO ANPEP TSPAN4 AZU1 SRGN SERPINB10 PLD4 PLAU ANKRD63 NTNG2 SPATC1L PTGES3L RET CST7 ADGRB1 LAPTM5 PLEC ATP2B4 THSD7A LFNG IL6R ACSS2 CD82 TNFSF10 FUT7 FCHO1 IDI1 BIN1 HAL NLRP3 PECAM1 UPK3A BTG2 CEBPE NAA80 GPR65 EMID1 SEPTIN1 CXCR4 CDC42EP4 CFP LITAF CAPG GALNT3 VSIG2 ADAM8 SSBP2 GBP2 CCL5 RAB7B DLG4 CACNB1 TESMIN AOC1 DUSP10 CDK5R1 PYCR1 PALM NOG TSPAN32 HRH4 RGS18 RHOC MYO10 TNFSF14 ABCA1 SMAD7 MS4A3 TSC22D3 RAB44 KCNH2 CDKL5 KIFC3 LSP1 SCPEP1 FADS2 TLR4 FCAR SLC2A5 TENT5A HVCN1 OSBPL5 HSH2D BOLA2B PNRC1 TBKBP1 SHANK3 ST3GAL6 DEFA3 BCL3 CHST12 S1PR3 PLCB2 PNKD CTSG E2F7 GLUL SIRPB2 CFAP119 FLT3 RIN1 PAQR8 SLC2A6 CD96 ELANE FGFR1 PCCA CTSW HES6 PRSS57 FSCN1 OLIG1 RNASE2 MPO PRCP HDAC5 VIT AHNAK MMP25 NFKBIE CD79B LGALS1 VAT1 DERL3 MEGF6 ANXA2 EGR1 PGGHG SIRPB1 MLC1 TTN NRGN SLC28A3 TIPE3 UROC1 LPAR5 MT2A MGLL EPX KCNN4 NKG7 STAR RASGRP2 SFXN3 PLA2G4A CD244 ADAP1 CYTH4 GADD45B PITPNC1 GIPR SLC7A8 CYBB RNF144A CD70 RHEX SIGLEC6 EPHA1 FCGR2A NOL4L SH2D3C GPR157 BMF FLNA ITM2C PLTP ARRB2 RHEBL1 RASGRP3 WNT10B MROH6 PRTN3 NTN1 TLE3 CLEC4D S100B LILRA2 TEAD3 LUM XYLT1 AGTRAP RFLNB NFE2 SLC75A1 HYAL3 ETS1 STAMBPL1 IKZF2 SPRY4 RGS14 INSIG1 HMGCS1 IGFBP7 PLPP1 LMNA AGRN TGM5 SYNGR1 SLC12A7 P2RX1 CLC CSF3R FCGR1A NTSR1 FADS1 ATG16L2 ARHGEF40 DEPTOR DZIP3 MYH10 GSN MICAL1 PIK3R5 DDN TIMP1 ADGRG5 PLEKHH3 RAB37 GXYLT2 TBXA2R ATXN7L1 CTSH ADGRE2 ATP1A3 AIF1 OAF FAM117A NCF1 DDIT3 NECTIN1
Column: 41420_2024_1940_MOESM2_ESM.xlsx-HL60-A485vsDMSO-gene_id

Genes (333): ZBTB16 LUM THSD7A CD300LF IGFBP4 KCNN4 BLVRB CYBB PEAR1 RAB7B HERPUD1 PRSS57 GPR65 CACNB1 SYTL1 ACSM3 CAPG NRGN XYLT1 IGFBP7 TCIRG1 TNFSF10 DUSP10 SREBF1 ATF3 VAT1 CDKL5 TSPAN32 NKD2 FSCN1 EPHA1 BCL3 TENT5A LPAR4 PRTN3 MMP25 IGLL1 PCCA ITGA5 LGALS1 DLG4 HSH2D SPRY4 TMEM71 SSBP3 CSF1R ADAP1 DERL3 PELI3 CLC HMGCS1 FDFT1 KCNH2 MYO10 CD96 P2RX7 UPK3A ATP2B4 CEBPE SPATC1L ITM2C PTGER2 PYCR1 CHST12 DGAT2 RHOC OAF FGFR1 MT2A FUT7 TIPE3 COLGALT2 RETN AGRN CFP TNFAIP3 IFITM1 SLCO4C1 C11orf21 SMIM11 CD84 PLB1 ELANE GPR157 BIN1 PNRC1 RAB37 TESMIN PPP1R27 PLEC SIRPB2 AIF1 SLC28A3 TSPO AZU1 MGLL MPO CYTH4 LGALS12 HDAC5 C3AR1 TTN PLD4 ATXN7L1 GBP2 TLE3 ARAP3 PRCP IDI1 CLEC4D TLR4 PLPP1 ANXA2 HES6 PRG2 WNT10B BMF S100A4 S1PR3 SCPEP1 CA8 IL6R IRX3 GIPR FCAR LMNA CASS4 FCGR1A RTN4RL2 CD70 BOLA2B SLC7A8 SMAD7 EMID1 CLEC1B PHF7 NECTIN1 PLTP JUP TSPAN4 RGS18 P3H3 NAA80 SLC2A5 COL4A2 FAM117A SH2D3C CSF3R CD79B ATP1A3 MICAL1 HAL TIMP1 MLC1 CALR NFAM1 TBXA2R KLHL42 STAT5A MEGF6 P2RX1 NCF1 FLNA CD82 TEAD3 UROC1 CTSH S100B CARMIL2 PLXNB2 RHEX DEPTOR HRH4 NRCAM ST3GAL6 ADAM8 TBKBP1 NTN1 CDC42EP4 ATG16L2 PTGS1 ADGRB1 FCGR2A CST7 HDAC9 SLC2A6 MS4A3 YPEL2 STAMBPL1 MYH10 ERG SIRPB1 SIGLEC12 TSC22D3 CYRIA NUMBL MYC PTGES3L MICAL2 TGM5 NTNG2 GSN GXYLT2 VSIG2 PLCB2 FLT3 E2F7 LPAR5 RASGRP2 NOL4L EMP3 MYO1G STAR ADGRE2 GLUL ABCA1 LFNG RFX8 NLRP3 NFE2 ANO7 AGTRAP CLEC12A ETS1 EPX ADGRG5 BTG1 AOC1 LSP1 ANKRD63 RAB44 TNFSF14 TRIM6 PECAM1 SFXN3 ANPEP RIN1 CLEC11A BTG2 SYNGR1 MROH6 RASGRP3 CDH24 PPP1R13B MGAT3 CCNA1 FADS2 NTSR1 SPNS3 ACSS2 PNKD SERPINB10 LAPTM5 TFEC VIT LSS GALNT3 KIFC3 RNF144A STING1 CCDC102A MSRB3 SLC12A7 JAG1 CTSW SOWAHD SLC75A1 LILRA2 LITAF DDN SRGN HYAL3 ATP8B3 MVD CD244 SUSD3 RFLNB EGFL7 TMT1A IL9R NOG PALM RNASE2 SIGLEC6 DZIP3 AHNAK PLEKHH3 FCHO1 CXCR4 PIK3R5 CFAP119 RGS14 PAQR8 PDZD7 RHEBL1 ALS2 NKG7 ZDHHC11B IKZF2 NFKBIE CDK5R1 FADS1 ZFPM1 EGR1 PDLIM7 DEFA3 DDIT3 INSIG1 OSBPL5 CTSG CCL5 IL2RG TRAF3IP3 PLAU GDF11 PLA2G4A PITPNC1 INKA1 SPON2 ARRB2 SSBP2 CLMB PGGHG TLCD3A MMP9 HVCN1 GADD45B LPO ARHGEF40 RET OLIG1 PRRT4 SHANK3
Column: 41420_2024_1940_MOESM2_ESM.xlsx-HL60-A485vsDMSO-gene_name

Paper: PMC11063202 (part 2 of 2)
